Paper: PMC3661108
Gene lists read by software from the paper's tables and supplementary files (Rummagene). Names were converted to human gene symbols, whatever the organism studied; row order is not kept.

Column: adip-2-61.nxml--Knockout_mice
Caption: are also involved in the pathogenesis of non-infectious chronic inflammation such as autoimmune diseases (**Table 1**)  Table 1. Deficiencies involving TLRs and TLR-related genes in lupus-prone miceMortalityTLR2TLR4TLR7TLR8TLR9B6/lprMyD88RP105
Genes (6): TLR9, CD180, TLR8, TLR7, TLR2, TLR4
